Gene lists read by software from the paper's tables and supplementary files (Rummagene). Names were converted to human gene symbols, whatever the organism studied; row order is not kept.

Genes (6): RAD51C CHEK2 RAD51D ATM PALB2 BARD1
Column: main.nxml-Table_3-Gene

Paper: PMC12648977
